Gene lists read by software from the paper's tables and supplementary files (Rummagene). Names were converted to human gene symbols, whatever the organism studied; row order is not kept.

Genes (30): APC, ATM, BAP1, BARD1, BMPR1A, BRCA1, BRCA2, BRIP1, CDH1, CDK4, CDKN2A, CHEK2, EPCAM, GREM1, MITF, MLH1, MSH2, MSH6, MUTYH, NBN, PALB2, PMS2, POLD1, POLE, PTEN, RAD51C, RAD51D, SMAD4, STK11, TP53
Column: CAM4-11-4332-s002.docx-0-Gene
Caption: case at a later timepoint due to the development of an adverse characteristic (Figure **S1**)  Figure S1 Table S1 Table S2 Table S3 Table S4  Click here for additional data file

Paper: PMC9678104
